Source: Rummagene, which extracts columns of genes from supplementary tables. Genes are given as human symbols even where the study used another organism, and not in the table's order.

Genes (109): FBXO31, ZNG1B, RIN2, ANPEP, TGFBI, RNF144B, NGF, SNED1, FAM53A, RBM43, PIGZ, ANXA6, EXT1, HABP2, DPPA4, LYZL2, KATNAL1, CR1L, GLOD4, UTF1, MAB21L3, SYT13, POFUT3, KLRC4, MFHAS1, APOBEC4, MTURN, CAPN8, SPRED2, SLN, LPCAT1, SLC47A1, CFHR3, KLRB1, GSTM1, PIWIL1, MYLIP, WASF3, SCN1A, GAREM2, ANKRD27, TSPAN14, DACH1, DGKI, RGS6, TTC23, SPATA19, CCR6, JARID2, BEGAIN, RMC1, PM20D1, MANBA, CTBP2, TMEM18, RSPH3, NXN, LIMD1, HS3ST1, SGIP1, SLC19A1, SNF8, HHLA2, CDS2, BMAL1, HELZ, MYH15, DOC2B, ABHD5, NCF4, COL21A1, CMAS, LONRF2, FNDC3A, JMJD7, ZNF234, GATB, PRKAG2, WDR81, RARRES2, AGTPBP1, GNG13, MAP4K4, FCN1, RNF39, TNS3, ACMSD, CCL4L1, NPAS3, LUZP1, ODC1, PFKFB3, CAMKK2, KCNJ2, GBE1, HLA-B, ETS2, SYTL2, CD300LF, DPM3, SMAD5, TAFA5, UMODL1, C8orf33, GSTM5, MGLL, MTSS1, PHOX2B, TNFAIP8
Column: CTI2-10-e1324-s001.docx-0-Gene
Caption: A total of 26 individuals were included in this analysis: nine NA controls and **1**  Supplementary figure 1Supplementary figure 2Supplementary figure 3Supplementary figure 4Supplementary figure 5Supplementary figure 6Supplementary table 1Supplementary table 2Supplementary table 3Supplementary table 4Supplementary table 5Supplementary table 6Supplementary table 7Supplementary table 8Supplementary table 9Supplementary table 10  Click here for additional data file

Genes (110): THAP1, PHF6, PCED1B, POLD1, CASP2, GPM6A, UPP1, LCMT2, VAMP4, SLC2A8, RRS1, PBX3, ZNF461, MTRFR, PTPN7, ITGB3BP, SFXN5, FADS2, XPA, CSTB, TRAPPC6B, INTS14, MTCP1, PAIP2B, RTL8C, S100A11, SLC25A13, GCLC, TCEAL1, ITGAX, SLC35H1, GPR137B, STPG1, RMI2, RELL2, NAB1, RHOT1, CFP, NFATC2, ZNF805, ACTR8, SENP1, PLAA, ARHGAP19, TMEM229B, AKTIP, STX6, MRPS31, DOCK8, MRPL30, GRAP, PRDM15, GATM, GNPTAB, ACTR5, GATB, EXOC2, LCP2, CNIH4, KLRF1, LCN10, PIK3CG, PCNX1, COG8, BOLA2B, H1-3, BCKDHA, SLC10A7, CENPH, VPREB1, COCH, USP21, USP45, CEP63, TSGA10, ZWINT, CCZ1B, SMYD2, TIMP1, GLCCI1, PIK3C3, AKT1S1, FDXACB1, ZNF772, CTSF, SLC46A3, HPGD, GNLY, MARK4, AGAP2, DTWD1, NISCH, OXNAD1, FANCC, RRP8, ZSCAN32, BLTP2, DSP, IFT122, TRIM65, ZNF710, MVB12A, TDRD3, MED21, ESAM, AIF1, CEP85L, ARV1, ZNF426, SAYSD1
Column: CTI2-10-e1324-s001.docx-1-id

Genes (113): BCKDHA, MTCP1, RMI2, VPREB1, SFXN5, USP45, USP21, ZNF461, ESAM, GNPTAB, DOCK8, AKT1S1, TDRD3, CEP63, PBX3, NAB1, MVB12A, ZWINT, PCED1B, STX6, GATB, OXNAD1, ARHGAP19, SMYD2, MED21, PHF6, GPR137B, ITGB3BP, HPGD, AGAP2, PRDM15, TSGA10, SLC46A3, GATM, RTL8C, ZNF805, PIK3CG, ZNF710, BLTP2, POLD1, PLAA, CCZ1B, CSTB, FDXACB1, TRIM65, SLC35H1, DSP, ACTR8, ITGAX, AKTIP, ZNF426, GLCCI1, RHOT1, CASP2, UPP1, PAIP2B, CTSF, MARK4, COCH, IFT122, MRPS31, LCP2, LCN10, SLC2A8, TBCE, THAP1, ZNF772, RELL2, VAMP4, S1PR2, GCLC, FADS2, COG8, INTS14, XPA, ARV1, AIF1, RRP8, SLC10A7, BOLA2B, FANCC, STPG1, GPM6A, MTRFR, NISCH, RRS1, TMEM229B, CFP, MRPL30, H1-3, SENP1, TCEAL1, KLRF1, LCMT2, CENPH, CNIH4, S100A11, SAYSD1, GRAP, ACTR5, PIK3C3, ZSCAN32, NBPF14, CEP85L, SLC25A13, GNLY, PTPN7, EXOC2, TIMP1, TRAPPC6B, NFATC2, PCNX1, DTWD1
Column: CTI2-10-e1324-s001.docx-1-Associated_Gene_Name_1

Genes (17): ETS2, RNF39, GNG13, MAB21L3, TGFBI, RARRES2, FAM53A, FMOD, GAREM2, TTC23, SCN1A, SPATA19, GSTM5, PRKAG2, PIGZ, PM20D1, LPCAT1
Column: CTI2-10-e1324-s001.docx-2-Nearest_gene

Paper: PMC8384135
